Source: Rummagene, which extracts columns of genes from supplementary tables. Genes are given as human symbols even where the study used another organism, and not in the table's order.

Genes (20): RTKN, SEMA4F, TLX2, NUCKS1, MOGS, INO80B, ODR4, PCGF1, HTRA2, TPR, DOK1, AUP1, SLC45A3, LOXL3, ADGRF5, CCDC142, PDS5A, KIFAP3, M1AP, MRPL53
Column: gni-12-181-s004.pdf-0-RAB7L1
Caption: between genes involved in each disease (Fig. 4). For a detailed list, see the **Supplementary Table 4**  Supplementary Table 4Target gene assignment using enhancer-target gene map

Genes (14): ATP9A, NFATC2, ANTXR2, PKHD1L1, SYBU, HMGCR, ANKDD1B, TRHR, SALL4, CERT1, ERI1, ZFP64, POLK, DROSHA
Column: gni-12-181-s004.pdf-0-ANTXR2
Caption: between genes involved in each disease (Fig. 4). For a detailed list, see the **Supplementary Table 4**  Supplementary Table 4Target gene assignment using enhancer-target gene map

Genes (22): PDS5A, HADHA, GAREM2, PARP1, TLK1, GORASP2, ITPKB, ADIPOR1, PSEN2, COQ8A, FXR1, IFT25, MRAS, NMNAT2, CHST10, DHX9, AFF3, ATP1A1, STK39, LAMC1, HADHB, ANKRD31
Column: gni-12-181-s004.pdf-1-PDS5A
Caption: between genes involved in each disease (Fig. 4). For a detailed list, see the **Supplementary Table 4**  Supplementary Table 4Target gene assignment using enhancer-target gene map

Genes (34): SGCD, AOAH, DDX20, PRCP, MLIP, ATP5PB, CDCA7L, WDR77, NUDT13, ANLN, ANXA7, ADORA3, CD53, CFAP70, FAM149B1, ECD, HAVCR1, ITCH, DNAJC9, TRHR, NECAB3, EEF1A1, CHI3L2, PPP3CB, USP54, P4HA1, VPS41, C1orf162, DAAM2, ADORA2A, CLN8, SYBU, RAP1A, MOCS1
Column: gni-12-181-s004.pdf-1-PKHD1L1
Caption: between genes involved in each disease (Fig. 4). For a detailed list, see the **Supplementary Table 4**  Supplementary Table 4Target gene assignment using enhancer-target gene map

Genes (20): DGKI, ZNF165, WDFY4, STK39, ARHGAP22, CHRM2, MIOS, ZKSCAN8, CTDSPL, ZSCAN16, MTTP, AMPD1, COL28A1, CHST10, GPR156, TMEM108, PSTK, PDS5A, AFF3, ACADSB
Column: gni-12-181-s004.pdf-2-ACADSB
Caption: between genes involved in each disease (Fig. 4). For a detailed list, see the **Supplementary Table 4**  Supplementary Table 4Target gene assignment using enhancer-target gene map

Genes (19): HBP1, MOCS1, PLCE1, FAM120AOS, ENY2, EEF1A1, LRMDA, ATRNL1, PKHD1L1, SYBU, CALB1, DAAM2, AP3M1, NINJ1, COG5, AP4E1, WNK2, TBX5, TRHR
Column: gni-12-181-s004.pdf-2-AP4E1
Caption: between genes involved in each disease (Fig. 4). For a detailed list, see the **Supplementary Table 4**  Supplementary Table 4Target gene assignment using enhancer-target gene map

Genes (9): DGKI, SEC24D, HCRTR2, BMP5, APC, STAM2, HMGCLL1, CHRM2, EPB41L4A
Column: gni-12-181-s004.pdf-4-BMP5
Caption: between genes involved in each disease (Fig. 4). For a detailed list, see the **Supplementary Table 4**  Supplementary Table 4Target gene assignment using enhancer-target gene map

Genes (16): PBX3, NUDT13, CFAP70, ANXA7, NRP1, NINJ1, ECD, PPP3CB, FAM120AOS, WNK2, FAM149B1, DNAJC9, ADAMTSL1, DKK1, USP54, P4HA1
Column: gni-12-181-s004.pdf-4-ADAMTSL1
Caption: between genes involved in each disease (Fig. 4). For a detailed list, see the **Supplementary Table 4**  Supplementary Table 4Target gene assignment using enhancer-target gene map

Genes (22): BMP1, CIB4, NAALADL2, HOXA13, PBLD, R3HDM2, SRPRB, PLD5, TMEM108, ARHGEF25, HOXA10, IFT25, PDE1C, BTBD9, DCHS2, FOS, METTL1, GLI1, AOPEP, TSFM, RUFY2, SELE
Column: gni-12-181-s004.pdf-5-RUFY2
Caption: between genes involved in each disease (Fig. 4). For a detailed list, see the **Supplementary Table 4**  Supplementary Table 4Target gene assignment using enhancer-target gene map

Genes (33): RAP1A, HSD17B2, ADORA3, C18orf54, ATP5PB, CDK6, PTPN9, RSPH6A, PDZRN4, TBX5, CD53, MYO1H, SYMPK, DAGLA, FTH1, NEIL1, DDX20, SAMD9, FAM133B, CHI3L2, DGKH, USP30, PHACTR3, CDH26, PLPP4, C1orf162, WDR77, MBD3L1, SVOP, SIN3A, STARD6, DMPK, ADRA2A
Column: gni-12-181-s004.pdf-5-SVOP
Caption: between genes involved in each disease (Fig. 4). For a detailed list, see the **Supplementary Table 4**  Supplementary Table 4Target gene assignment using enhancer-target gene map

Genes (21): C1orf226, MYOZ3, CSF1R, RGS4, TANK, AFF3, FAM25G, FOS, ANXA8L1, TRIO, CHST10, PDS5A, UAP1, EFR3B, SLC9A4, IL18R1, ZAR1, KCNK17, ZNF638, DYNC2LI1, NDST1
Column: gni-12-181-s004.pdf-6-SELE
Caption: between genes involved in each disease (Fig. 4). For a detailed list, see the **Supplementary Table 4**  Supplementary Table 4Target gene assignment using enhancer-target gene map

Genes (22): KRI1, EEF1A1, SMARCAL1, DPP6, MED13L, PHACTR3, RFX4, IPCEF1, PAX4, OPRM1, SND1, PKHD1L1, SARAF, SYBU, CDH26, DAW1, RBPMS, TNFSF13B, EGLN3, KCNMB2, ZNF800, TRHR
Column: gni-12-181-s004.pdf-6-DGKH
Caption: between genes involved in each disease (Fig. 4). For a detailed list, see the **Supplementary Table 4**  Supplementary Table 4Target gene assignment using enhancer-target gene map

Genes (15): QTRT2, HCRTR2, ANXA4, MRPS22, ZNF774, GATA3, RASAL2, BMP5, COPB2, AOX1, RBP2, EPHA4, VRK2, RNF186, AAK1
Column: gni-12-181-s004.pdf-7-SLC9A4
Caption: between genes involved in each disease (Fig. 4). For a detailed list, see the **Supplementary Table 4**  Supplementary Table 4Target gene assignment using enhancer-target gene map

Genes (22): TMEM100, DNAJC9, CFAP70, NRG1, DOCK10, STK10, P4HA1, USP8, ZFAT, ADAMTSL1, ZNRF3, USP54, FAM149B1, SMAD2, NUDT13, UBTD2, ECD, FLACC1, PPP3CB, DUSP1, ANXA7, EML1
Column: gni-12-181-s004.pdf-7-TMEM66
Caption: between genes involved in each disease (Fig. 4). For a detailed list, see the **Supplementary Table 4**  Supplementary Table 4Target gene assignment using enhancer-target gene map

Genes (13): RNF150, HMGCLL1, ARHGEF25, PDS5A, NIBAN1, GLI1, BMP5, R3HDM2, METTL1, NOAZFP, MCF2L, HCRTR2, TSFM
Column: gni-12-181-s004.pdf-8-HMGCLL1
Caption: between genes involved in each disease (Fig. 4). For a detailed list, see the **Supplementary Table 4**  Supplementary Table 4Target gene assignment using enhancer-target gene map

Genes (9): JAKMIP2, TRHR, PLA2G7, SYBU, PKHD1L1, ADAMTSL1, RFPL2, HSD17B2, ENY2
Column: gni-12-181-s004.pdf-8-ADAMTSL1
Caption: between genes involved in each disease (Fig. 4). For a detailed list, see the **Supplementary Table 4**  Supplementary Table 4Target gene assignment using enhancer-target gene map

Genes (15): MIOS, GBP4, GRM8, FLT4, SMYD2, GBP7, ITGB6, SH3TC2, BTNL8, PDS5A, LRRC3B, DNAH14, GBP2, PTPN14, CACNA2D1
Column: gni-12-181-s004.pdf-9-RNF150
Caption: between genes involved in each disease (Fig. 4). For a detailed list, see the **Supplementary Table 4**  Supplementary Table 4Target gene assignment using enhancer-target gene map

Genes (26): PELO, PKHD1L1, TRHR, CFAP70, DNAJC9, SYBU, FAM149B1, OR10G8, ANXA7, PPP3CB, TMEM106B, MCTP2, OR10A3, ECD, OR8B12, OR10G9, P4HA1, ENY2, CASP5, ITGA1, NUDT13, AQP11, KRTAP15-1, HBP1, USP54, SOX5
Column: gni-12-181-s004.pdf-9-PLA2G7
Caption: between genes involved in each disease (Fig. 4). For a detailed list, see the **Supplementary Table 4**  Supplementary Table 4Target gene assignment using enhancer-target gene map

Genes (12): ATP1A1, COL28A1, NDUFAB1, CHST10, CYP2R1, TBC1D4, AFF3, EARS2, UCHL3, INSC, COMMD6, GGA2
Column: gni-12-181-s004.pdf-10-MIOS
Caption: between genes involved in each disease (Fig. 4). For a detailed list, see the **Supplementary Table 4**  Supplementary Table 4Target gene assignment using enhancer-target gene map

Genes (9): EEF1A1, L3MBTL4, VPS39, HBP1, SGCD, COG5, TTR, TMEM87A, HAVCR1
Column: gni-12-181-s004.pdf-10-COG5
Caption: between genes involved in each disease (Fig. 4). For a detailed list, see the **Supplementary Table 4**  Supplementary Table 4Target gene assignment using enhancer-target gene map

Genes (15): HTRA2, ARHGAP15, AUP1, PDS5A, ACTR3, BMP5, HMGCLL1, DOK1, QTMAN, USP34, M1AP, HCRTR2, SEMA4F, LOXL3, CACNA2D1
Column: gni-12-181-s004.pdf-11-CYP2R1
Caption: between genes involved in each disease (Fig. 4). For a detailed list, see the **Supplementary Table 4**  Supplementary Table 4Target gene assignment using enhancer-target gene map

Genes (18): USP54, LAPTM4B, ANXA7, PKHD1L1, ECPAS, DCSTAMP, DROSHA, PPP3CB, DNAJC9, FAM135B, FAM149B1, NUDT13, SYBU, TRHR, ECD, CFAP70, P4HA1, ADAMTSL1
Column: gni-12-181-s004.pdf-11-VPS39
Caption: between genes involved in each disease (Fig. 4). For a detailed list, see the **Supplementary Table 4**  Supplementary Table 4Target gene assignment using enhancer-target gene map

Genes (21): R3HDM2, NELL1, RNF144A, ZNF638, BMP5, OR5M3, MTFR2, GAS2, ARHGEF25, OR5M9, TSFM, OR5M8, PDE4B, HCRTR2, METTL1, SIK3, P2RX3, GLI1, HMGCLL1, SLAIN1, TTC32
Column: gni-12-181-s004.pdf-12-HCRTR2
Caption: between genes involved in each disease (Fig. 4). For a detailed list, see the **Supplementary Table 4**  Supplementary Table 4Target gene assignment using enhancer-target gene map

Genes (19): LIG3, ANG, GDI2, RNASE6, HSD17B2, RNASE4, CERS4, SFXN5, TPPP2, IL2RA, SAMD4A, RFFL, ADAMTSL1, DAW1, RNASE11, RAB31, TTR, PFKFB3, IL15RA
Column: gni-12-181-s004.pdf-12-ADAMTSL1
Caption: between genes involved in each disease (Fig. 4). For a detailed list, see the **Supplementary Table 4**  Supplementary Table 4Target gene assignment using enhancer-target gene map

Genes (15): KALRN, TPD52L1, IKZF4, SLC9A9, FXR1, RNF144A, ITIH5, AFF3, RPS26, SUOX, OR5H2, OR5H6, COL28A1, CDK2, MIOS
Column: gni-12-181-s004.pdf-13-RNF144A
Caption: between genes involved in each disease (Fig. 4). For a detailed list, see the **Supplementary Table 4**  Supplementary Table 4Target gene assignment using enhancer-target gene map

Genes (31): RNASE6, FAM149B1, ANXA7, EEF1A1, PPP3CB, GFAP, DNAJC9, COG5, TECPR1, GUCY1A2, RNASE4, NUP50, CFAP70, HBP1, NECAB3, EFTUD2, ECD, P4HA1, TPPP2, FAM187A, RNASE11, ANG, DNAAF19, ARNT2, USP54, NUDT13, SLC35F2, CD2AP, VEZT, ITCH, BRI3
Column: gni-12-181-s004.pdf-13-TPPP2
Caption: between genes involved in each disease (Fig. 4). For a detailed list, see the **Supplementary Table 4**  Supplementary Table 4Target gene assignment using enhancer-target gene map

Genes (12): NIPAL3, KHDC1L, CHST10, BMP5, CD109, EEF1A1, STPG1, SLC17A5, HMGCLL1, HCRTR2, CGAS, AFF3
Column: gni-12-181-s004.pdf-14-CHST10
Caption: between genes involved in each disease (Fig. 4). For a detailed list, see the **Supplementary Table 4**  Supplementary Table 4Target gene assignment using enhancer-target gene map

Genes (5): CFDP1, HMGCLL1, BMP5, AK5, HCRTR2
Column: gni-12-181-s004.pdf-15-HCRTR2
Caption: between genes involved in each disease (Fig. 4). For a detailed list, see the **Supplementary Table 4**  Supplementary Table 4Target gene assignment using enhancer-target gene map

Genes (11): STRADA, CSH2, ADAMTSL1, GH2, PSMC5, ZNF334, SMARCD2, CCDC47, FTSJ3, LIMD2, DDX42
Column: gni-12-181-s004.pdf-15-ADAMTSL1
Caption: between genes involved in each disease (Fig. 4). For a detailed list, see the **Supplementary Table 4**  Supplementary Table 4Target gene assignment using enhancer-target gene map

Genes (9): CSH2, GH2, PSMC5, SMARCD2, CCDC47, DDX42, LIMD2, FTSJ3, STRADA
Column: gni-12-181-s004.pdf-16-GH2; gni-12-181-s004.pdf-20-CSH2; gni-12-181-s004.pdf-22-PSMC5; gni-12-181-s004.pdf-23-DDX42; gni-12-181-s004.pdf-24-FTSJ3; and 8 more
Caption: between genes involved in each disease (Fig. 4). For a detailed list, see the **Supplementary Table 4**  Supplementary Table 4Target gene assignment using enhancer-target gene map

Genes (17): GREM1, ATG3, AQP9, SGIP1, VRK2, DHCR24, BTLA, CD200, ABHD10, FOS, CFDP1, CD200R1L, SLC35A5, TMEM170A, ABI3BP, PGGT1B, KYNU
Column: gni-12-181-s004.pdf-17-CFDP1
Caption: between genes involved in each disease (Fig. 4). For a detailed list, see the **Supplementary Table 4**  Supplementary Table 4Target gene assignment using enhancer-target gene map

Genes (21): FTSJ3, FLACC1, VASH2, TTC17, MIA3, FAM177B, WASF3, PLCB1, CSH2, RPS6KC1, SMARCD2, GH2, CCDC47, STRADA, TDRP, MKKS, CDH26, PHACTR3, DDX42, PSMC5, LIMD2
Column: gni-12-181-s004.pdf-17-LIMD2
Caption: between genes involved in each disease (Fig. 4). For a detailed list, see the **Supplementary Table 4**  Supplementary Table 4Target gene assignment using enhancer-target gene map

Genes (10): PARD3, TNS1, GBP2, GBP7, RIMBP2, GBP4, ADGRD1, VIPR1, CUL2, KCNN2
Column: gni-12-181-s004.pdf-18-CALB1
Caption: between genes involved in each disease (Fig. 4). For a detailed list, see the **Supplementary Table 4**  Supplementary Table 4Target gene assignment using enhancer-target gene map

Genes (18): NUDT13, KRTAP19-1, PPP3CB, DNAJC9, MORC3, KRTAP15-1, P4HA1, BCR, CFAP70, KRTAP19-4, ARMH4, ANXA7, BABAM1, KRTAP19-2, FAM149B1, USP54, ECD, TTC3
Column: gni-12-181-s004.pdf-18-ITSN1
Caption: between genes involved in each disease (Fig. 4). For a detailed list, see the **Supplementary Table 4**  Supplementary Table 4Target gene assignment using enhancer-target gene map

Genes (20): SRPRB, PRDM5, PPP1R10, PDK1, STEAP2, PARP8, IRAG1, TPD52, OR5H6, CADPS2, CFDP1, OR5H2, TTC32, SEMA3E, LCP2, RCN1, HAAO, ERICH1, ADAD2, TJP1
Column: gni-12-181-s004.pdf-19-KB-1507C5_2
Caption: between genes involved in each disease (Fig. 4). For a detailed list, see the **Supplementary Table 4**  Supplementary Table 4Target gene assignment using enhancer-target gene map

Genes (40): TTR, VGLL3, SYMPK, DMWD, STRADA, DYRK4, MACROH2A1, TLE4, MSL1, PSMC5, ZNF160, SSTR3, CD2AP, RSPH6A, USP54, CFAP70, MRGPRD, RCBTB1, DDX42, PDXK, P4HA1, CSH2, LIMD2, ANAPC5, ZNF133, SMARCD2, CCDC47, LAMA2, PPP6R3, FTSJ3, ECD, PPP3CB, C1QTNF6, ANXA7, CTU1, GH2, KIF2B, TIFAB, DMPK, TGFBI
Column: gni-12-181-s004.pdf-19-NUDT13
Caption: between genes involved in each disease (Fig. 4). For a detailed list, see the **Supplementary Table 4**  Supplementary Table 4Target gene assignment using enhancer-target gene map

Genes (10): FTSJ3, SMARCD2, LIMD2, GH2, CCDC47, CSH2, PSMC5, CMAS, DDX42, STRADA
Column: gni-12-181-s004.pdf-21-PSMC5
Caption: between genes involved in each disease (Fig. 4). For a detailed list, see the **Supplementary Table 4**  Supplementary Table 4Target gene assignment using enhancer-target gene map

Genes (11): CCDC47, PLSCR1, STRADA, CSH2, LIMD2, PSMC5, GH2, DDX42, SMARCD2, FTSJ3, MTUS2
Column: gni-12-181-s004.pdf-25-DDX42
Caption: between genes involved in each disease (Fig. 4). For a detailed list, see the **Supplementary Table 4**  Supplementary Table 4Target gene assignment using enhancer-target gene map

Genes (10): GBP2, ZFHX4, FNIP1, ACSL6, LCP2, KLF12, GBP7, RAPGEF6, ATP1A1, CDC42SE2
Column: gni-12-181-s004.pdf-26-ZFHX4
Caption: between genes involved in each disease (Fig. 4). For a detailed list, see the **Supplementary Table 4**  Supplementary Table 4Target gene assignment using enhancer-target gene map

Genes (12): HSPA13, RBM11, SAMSN1, HAVCR1, SGCD, TNFRSF6B, LAMA2, KRTAP19-1, EXOSC2, KRTAP19-4, KRTAP19-2, KRTAP15-1
Column: gni-12-181-s004.pdf-26-RTEL1
Caption: between genes involved in each disease (Fig. 4). For a detailed list, see the **Supplementary Table 4**  Supplementary Table 4Target gene assignment using enhancer-target gene map

Genes (6): GBP7, LRP1B, GBP2, SGIP1, GBP4, PDS5A
Column: gni-12-181-s004.pdf-27-GBP2
Caption: between genes involved in each disease (Fig. 4). For a detailed list, see the **Supplementary Table 4**  Supplementary Table 4Target gene assignment using enhancer-target gene map

Genes (11): HUNK, ENY2, KRTAP15-1, KRTAP19-1, SYBU, KRTAP19-2, RPS6KC1, VASH2, KRTAP19-4, PKHD1L1, TRHR
Column: gni-12-181-s004.pdf-27-KRTAP19-1
Caption: between genes involved in each disease (Fig. 4). For a detailed list, see the **Supplementary Table 4**  Supplementary Table 4Target gene assignment using enhancer-target gene map

Genes (23): CHRAC1, LDB2, BRINP3, RNF216, PTPRK, KCTD8, PRKRA, LMX1A, RCN1, FAM114A1, SGIP1, PLCE1, HADHA, OLFM1, NT5DC1, UXS1, OSBPL6, ZKSCAN8, TTN, ZSCAN16, WDR19, GAREM2, OR52H1
Column: gni-12-181-s004.pdf-28-HADHB
Caption: between genes involved in each disease (Fig. 4). For a detailed list, see the **Supplementary Table 4**  Supplementary Table 4Target gene assignment using enhancer-target gene map

Genes (30): ARHGEF33, SRRD, ARRDC3, AKAP13, ENTPD1, CLN8, TMEM91, CDH3, DYNC1I2, VASH2, SOS1, SORBS1, CSTL1, TGFBR1, GZF1, ACTN4, CYP46A1, PHF11, KLHL25, HPS4, NXT1, ZNF160, MEGF11, EXOSC5, TCTN3, BCKDHA, NAPB, RPS6KC1, PLA2G3, DMAC2
Column: gni-12-181-s004.pdf-28-CLN8
Caption: between genes involved in each disease (Fig. 4). For a detailed list, see the **Supplementary Table 4**  Supplementary Table 4Target gene assignment using enhancer-target gene map

Genes (20): KALRN, VWA3B, CCNL1, GLRA1, TIPARP, SSR3, GOLPH3L, ARHGAP15, CTSS, QTRT2, PDS5A, INPP4A, HORMAD1, QTMAN, ARNT, GRIA4, ITGB5, ANXA3, CACNA2D1, CEPT1
Column: gni-12-181-s004.pdf-118-PDS5A
Caption: between genes involved in each disease (Fig. 4). For a detailed list, see the **Supplementary Table 4**  Supplementary Table 4Target gene assignment using enhancer-target gene map

Genes (16): UBTD2, ZNF483, MTUS1, PRSS12, OLR1, TRHR, FAM135B, STK10, PKHD1L1, POSTN, NTM, SYBU, DUSP26, GASK1B, MAGI2, DUSP1
Column: gni-12-181-s004.pdf-118-SYBU
Caption: between genes involved in each disease (Fig. 4). For a detailed list, see the **Supplementary Table 4**  Supplementary Table 4Target gene assignment using enhancer-target gene map

Genes (17): MAN1A1, C2orf15, SOX6, LYG2, EIF5B, TXNDC9, REV1, OR4A15, PDS5A, DNAH11, SP110, SNRNP40, MIOS, NPFFR2, SEMA3D, COL28A1, LYG1
Column: gni-12-181-s004.pdf-119-PDS5A
Caption: between genes involved in each disease (Fig. 4). For a detailed list, see the **Supplementary Table 4**  Supplementary Table 4Target gene assignment using enhancer-target gene map

Genes (15): TRHR, COG5, AFDN, RNF32, PICALM, PKHD1L1, SYBU, ENY2, PAM, TLE3, ANO2, SMOC2, TRPM1, HBP1, TOX
Column: gni-12-181-s004.pdf-119-SYBU
Caption: between genes involved in each disease (Fig. 4). For a detailed list, see the **Supplementary Table 4**  Supplementary Table 4Target gene assignment using enhancer-target gene map

Genes (20): EFNA5, BPGM, MPHOSPH10, EPN2, MAPK7, AKR1B1, CDCA5, RNF112, NAT10, SLC35B4, SRPRB, B9D1, SEMA3D, ZNHIT2, MFAP4, EPHA4, MCEE, AKR1B10, AKR1B15, ZFPL1
Column: gni-12-181-s004.pdf-120-MPHOSPH10
Caption: between genes involved in each disease (Fig. 4). For a detailed list, see the **Supplementary Table 4**  Supplementary Table 4Target gene assignment using enhancer-target gene map

Genes (16): ATP5MC1, SYMPK, DMWD, CALCOCO2, UBE2Z, CLEC2A, ZNF217, CD40, PICALM, RSPH6A, SNF8, TTLL6, DMPK, ZNRF3, SYN3, LARP4B
Column: gni-12-181-s004.pdf-120-SNF8
Caption: between genes involved in each disease (Fig. 4). For a detailed list, see the **Supplementary Table 4**  Supplementary Table 4Target gene assignment using enhancer-target gene map

Genes (24): FXR1, DCLK1, QTMAN, BMPR1A, EYA1, NSMAF, CAPN7, AADAC, TOR3A, UBXN2B, SMU1, RNF112, ERICH1, MAPK7, AADACL2, B9D1, MFAP4, TBX15, ARHGAP15, PARP12, MUC5B, EPN2, CACNA2D1, USH2A
Column: gni-12-181-s004.pdf-121-EFNA5
Caption: between genes involved in each disease (Fig. 4). For a detailed list, see the **Supplementary Table 4**  Supplementary Table 4Target gene assignment using enhancer-target gene map

Genes (29): SUGT1, HNRNPA1L2, RHBDD3, ITCH, ANGEL2, KDM5A, B4GALNT3, FAM135B, CCDC77, DHCR7, VASH2, NECAB3, SLC6A13, WNK1, SYN3, SSTR3, IKZF1, C1QTNF6, DDC, CKAP2, TGFB3, EPM2A, CCDC88C, PCDH8, CEP164, ECPAS, ZBTB7C, NADSYN1, GRB10
Column: gni-12-181-s004.pdf-121-LARP4B
Caption: between genes involved in each disease (Fig. 4). For a detailed list, see the **Supplementary Table 4**  Supplementary Table 4Target gene assignment using enhancer-target gene map

Genes (20): CLYBL, INTS8, SMU1, C10orf71, MFAP4, FOS, AQP7, TASOR2, MAPK7, IL20RB, APTX, BAG1, ERLIN2, B9D1, RAB11FIP1, WDR19, EPN2, NFX1, ZBTB40, RNF112
Column: gni-12-181-s004.pdf-122-SMU1
Caption: between genes involved in each disease (Fig. 4). For a detailed list, see the **Supplementary Table 4**  Supplementary Table 4Target gene assignment using enhancer-target gene map

Genes (20): NXT1, CSTL1, HSCB, EYA2, ECI2, MACROD2, CHEK2, DPM1, CCDC117, CDH26, SULF2, FAM217A, RHBDD3, PDGFB, EWSR1, PHACTR3, NAPB, SYN3, MGAT3, RRBP1
Column: gni-12-181-s004.pdf-122-CHEK2
Caption: between genes involved in each disease (Fig. 4). For a detailed list, see the **Supplementary Table 4**  Supplementary Table 4Target gene assignment using enhancer-target gene map

Genes (11): CPEB2, SOX6, FAM114A1, ZNHIT2, SPEF2, WDR19, BNIPL, CDCA5, PDS5A, CFDP1, ZFPL1
Column: gni-12-181-s004.pdf-124-WDR19
Caption: between genes involved in each disease (Fig. 4). For a detailed list, see the **Supplementary Table 4**  Supplementary Table 4Target gene assignment using enhancer-target gene map

Genes (26): NAPB, PKHD1L1, NXT1, CLEC2A, FTSJ3, BAALC, CEP162, IQGAP1, ANO2, CFAP70, ECD, LIMD2, TRHR, USP54, FAM149B1, P4HA1, DNAJC9, PPP3CB, NUDT13, GZF1, ENY2, SYBU, CSH2, PSMC5, ANXA7, CSTL1
Column: gni-12-181-s004.pdf-124-GZF1
Caption: between genes involved in each disease (Fig. 4). For a detailed list, see the **Supplementary Table 4**  Supplementary Table 4Target gene assignment using enhancer-target gene map

Genes (13): TSPAN15, TMEM170A, TRIO, BMP1, ARHGEF19, CHRAC1, KIFAP3, NT5DC1, CFDP1, MTR, PDE4B, F5, SNRNP40
Column: gni-12-181-s004.pdf-130-TMEM170A
Caption: between genes involved in each disease (Fig. 4). For a detailed list, see the **Supplementary Table 4**  Supplementary Table 4Target gene assignment using enhancer-target gene map

Genes (24): SMC6, CCDC47, CSH2, SORBS1, PHF11, SMARCD2, FTSJ3, DPP6, FBXO34, STRADA, PPIL4, SFXN5, LIMD2, ENTPD1, ADRA2A, PSMC5, DDX42, TCTN3, GH2, ZC3H12D, HMGCR, IKZF2, SLC45A4, TAB2
Column: gni-12-181-s004.pdf-130-LIMD2
Caption: between genes involved in each disease (Fig. 4). For a detailed list, see the **Supplementary Table 4**  Supplementary Table 4Target gene assignment using enhancer-target gene map

Genes (18): ARHGAP22, BNIPL, BMP5, TPR, CHRAC1, SEC24D, CTDSPL, HCRTR2, ERICH1, HMGCLL1, HADHB, WDFY4, ODR4, GAREM2, HADHA, KIFAP3, COL28A1, MIOS
Column: gni-12-181-s004.pdf-131-KIFAP3
Caption: between genes involved in each disease (Fig. 4). For a detailed list, see the **Supplementary Table 4**  Supplementary Table 4Target gene assignment using enhancer-target gene map

Genes (24): ERI1, USP54, DKK1, P4HA1, PPP3CB, SSTR3, CLN8, HBP1, CFAP70, ATRNL1, CERT1, DNAJC9, POLK, ECD, NUDT13, C1QTNF6, SORBS1, ENTPD1, ADAMTSL1, ANXA7, CEP162, FAM149B1, COG5, TCTN3
Column: gni-12-181-s004.pdf-131-ANKDD1B
Caption: between genes involved in each disease (Fig. 4). For a detailed list, see the **Supplementary Table 4**  Supplementary Table 4Target gene assignment using enhancer-target gene map

Genes (13): PRSS55, RP1L1, TLR10, GPR35, HCRTR2, GPC1, KRT6A, BMP5, SEMA3E, LMX1A, HMGCLL1, NDUFS2, GLCCI1
Column: gni-12-181-s004.pdf-132-KB-1507C5_2
Caption: between genes involved in each disease (Fig. 4). For a detailed list, see the **Supplementary Table 4**  Supplementary Table 4Target gene assignment using enhancer-target gene map

Genes (21): CFAP70, PICALM, CHRNB4, NUDT13, ECD, NUBP1, FAM149B1, SOCS1, CDH3, ADAMTSL1, USP54, PANK1, DNAJC9, ANXA7, TCL1B, LITAF, SMOC1, CIITA, P4HA1, PPP3CB, KIF2B
Column: gni-12-181-s004.pdf-132-FAM149B1
Caption: between genes involved in each disease (Fig. 4). For a detailed list, see the **Supplementary Table 4**  Supplementary Table 4Target gene assignment using enhancer-target gene map

Genes (5): SLC25A12, CFDP1, TMEM170A, USP33, DYNC1I2
Column: gni-12-181-s004.pdf-133-NEXN
Caption: between genes involved in each disease (Fig. 4). For a detailed list, see the **Supplementary Table 4**  Supplementary Table 4Target gene assignment using enhancer-target gene map

Genes (12): LIMD2, KIAA0753, PSMC5, DDX42, CSH2, STRADA, CDK5R1, CCDC47, FTSJ3, C17orf100, SMARCD2, GH2
Column: gni-12-181-s004.pdf-133-CDK5R1
Caption: between genes involved in each disease (Fig. 4). For a detailed list, see the **Supplementary Table 4**  Supplementary Table 4Target gene assignment using enhancer-target gene map

Genes (13): CPN2, ANKRD42, CFDP1, SOX6, ANKRD55, DLG2, CD44, NIPAL3, ANKS6, STPG1, EHF, PTPRK, HAAO
Column: gni-12-181-s004.pdf-136-CFDP1
Caption: between genes involved in each disease (Fig. 4). For a detailed list, see the **Supplementary Table 4**  Supplementary Table 4Target gene assignment using enhancer-target gene map

Genes (20): SOS2, HPS4, LIMD2, HSPA12A, FTSJ3, ZNF547, CSH2, SERPINB4, RTN4IP1, ANO2, GH2, SERPINB3, DDX55, PSMC5, CCDC47, VGLL3, DOCK9, SERPINB5, SRRD, STRADA
Column: gni-12-181-s004.pdf-136-DDX42
Caption: between genes involved in each disease (Fig. 4). For a detailed list, see the **Supplementary Table 4**  Supplementary Table 4Target gene assignment using enhancer-target gene map

Genes (23): MIOS, CALN1, COL28A1, ODF2L, MRPS22, PTPN14, HADHB, RBP2, AAK1, SLC5A7, ST6GAL2, SP110, ACBD6, BNIPL, PDS5A, CPN2, GAREM2, COPB2, VRK2, ANXA4, SMYD2, PEAR1, HADHA
Column: gni-12-181-s004.pdf-137-ST6GAL2
Caption: between genes involved in each disease (Fig. 4). For a detailed list, see the **Supplementary Table 4**  Supplementary Table 4Target gene assignment using enhancer-target gene map

Genes (25): COG5, RGS1, FLACC1, GDF9, DOCK10, ITGA1, UQCRQ, SPNS1, SH2B1, RNF32, RO60, ATXN2L, PKHD1L1, CD44, ERMARD, RGS21, HBP1, NRG1, CLN8, SYBU, RGS2, AOAH, CEP162, PELO, RTN4IP1
Column: gni-12-181-s004.pdf-137-ERMARD
Caption: between genes involved in each disease (Fig. 4). For a detailed list, see the **Supplementary Table 4**  Supplementary Table 4Target gene assignment using enhancer-target gene map

Genes (19): HADHA, RBM24, BRD10, DNAJC21, IL33, HADHB, ELMO1, ABHD5, GAREM2, RAD1, CAP2, MLANA, SNRK, GLDC, AOAH, ALKAL1, STAM2, PDS5A, SLC6A1
Column: gni-12-181-s004.pdf-138-PDS5A
Caption: between genes involved in each disease (Fig. 4). For a detailed list, see the **Supplementary Table 4**  Supplementary Table 4Target gene assignment using enhancer-target gene map

Genes (22): GOLM1, NUDT13, PALM2AKAP2, DLG2, CCDC90B, IL15RA, PBX3, USP54, CFAP70, ECD, ELAVL2, GJD4, SYBU, ANXA7, TRHR, P4HA1, SMC5, CLN8, DNAJC9, PPP3CB, PKHD1L1, FAM149B1
Column: gni-12-181-s004.pdf-138-SYBU
Caption: between genes involved in each disease (Fig. 4). For a detailed list, see the **Supplementary Table 4**  Supplementary Table 4Target gene assignment using enhancer-target gene map

Genes (33): MRPS21, ABTB1, PRKRA, ZNF385D, ARRB1, TARS2, MCM2, MTA3, ECM1, LRP1B, OSBPL6, RPRD2, NEXN, TPRA1, TTN, GRIA4, ABCA4, BANK1, API5, RUFY2, INPP1, HK2, LGALS9, RHOBTB1, USP33, NOS2, PBLD, FAM110B, EPHB4, HAAO, NT5DC1, PRPF3, QTRT2
Column: gni-12-181-s004.pdf-139-SNRK
Caption: between genes involved in each disease (Fig. 4). For a detailed list, see the **Supplementary Table 4**  Supplementary Table 4Target gene assignment using enhancer-target gene map

Genes (28): USP30, MBNL2, CABLES1, MYO7A, BCL11B, ABTB2, RBFOX3, BLVRA, STK17A, CDK5R1, COA1, HUNK, EHF, ELF5, CCDC149, ASIP, DLEU7, UBTD2, POSTN, ENTREP1, APLP2, MGAT5B, ACTN4, AHCY, SVOP, CMAS, STK10, PHF11
Column: gni-12-181-s004.pdf-139-CCDC90B
Caption: between genes involved in each disease (Fig. 4). For a detailed list, see the **Supplementary Table 4**  Supplementary Table 4Target gene assignment using enhancer-target gene map

Genes (27): LPAR1, KIFAP3, SLC4A10, SLC25A12, CLDN16, ALS2, ANKRD31, SEMA3E, PTPRK, TMEM170A, GIN1, ST6GAL2, DYNC1I2, CDK15, STK39, IL1RAP, REXO2, CLASP2, PAM, PGGT1B, RWDD3, HMGCS2, NEBL, SPOCK1, SVEP1, NUBP1, PCLO
Column: gni-12-181-s004.pdf-140-QTRTD1
Caption: between genes involved in each disease (Fig. 4). For a detailed list, see the **Supplementary Table 4**  Supplementary Table 4Target gene assignment using enhancer-target gene map

Genes (28): MAP3K4, PAPOLG, MOCS1, WASF3, REL, TM7SF3, TRH, KIAA0753, MED21, ADORA2A, RPTOR, MALRD1, MYCBP2, C14orf39, ERMARD, C17orf100, BCL11A, RIMBP2, PIWIL1, TLN2, DAAM2, ANKDD1B, TFEB, VSIR, TFIP11, CHGA, FTSJ3, HMGCR
Column: gni-12-181-s004.pdf-140-DUSP1
Caption: between genes involved in each disease (Fig. 4). For a detailed list, see the **Supplementary Table 4**  Supplementary Table 4Target gene assignment using enhancer-target gene map

Genes (12): KIFAP3, MFAP4, EPN2, CFDP1, TMEM170A, AHR, PON3, MAPK7, UBASH3B, LMX1A, B9D1, RNF112
Column: gni-12-181-s001.pdf-34-TMEM170A
Caption: in DM, HT, and CAD, respectively (Table 3). For a full list, see the **Supplementary Tables 1**  Supplementary Table 1Type 2 diabetes mellitus, GBOOST result (p < 0.05)

Genes (18): ZNF578, ANKRD13B, LIMD2, GH2, WSB2, CDH3, SMARCD2, EFCAB5, CORO6, PSMC5, SYN3, FTSJ3, STRADA, CSH2, SSH2, CCDC47, DDX42, PLSCR1
Column: gni-12-181-s001.pdf-34-FTSJ3
Caption: in DM, HT, and CAD, respectively (Table 3). For a full list, see the **Supplementary Tables 1**  Supplementary Table 1Type 2 diabetes mellitus, GBOOST result (p < 0.05)

Paper: PMC4330252
